Paper: PMC11530683
Source: Rummagene, which extracts columns of genes from supplementary tables. Genes are given as human symbols even where the study used another organism, and not in the table's order.

Column: 41467_2024_53806_MOESM1_ESM.pdf-5-Unnamed_2
Genes (14): CLIC4, COL8A1, DNMT1, EMX1, FGF18, HBB, KLHL29, LNX1, MYC, NCOR2, NLRC4, NUDT16, PDCD1, TAX1BP3
